Paper: PMC12685520
Gene lists read by software from the paper's tables and supplementary files (Rummagene). Names were converted to human gene symbols, whatever the organism studied; row order is not kept.

Column: main.nxml-Table_2-Gene_name
Genes (9): PHB1 IMMT VCP ANKRD13A PHB2 UBC CHCHD3 ATAD3A VDAC2
